Source: Rummagene, which extracts columns of genes from supplementary tables. Genes are given as human symbols even where the study used another organism, and not in the table's order.

Genes (36): DNM1, SHC3, NRG3, PPP1R1B, CHRM1, NTRK2, CYP2B6, GABRB2, ALDH1A1, SLC6A3, CHRM2, DRD1, ARRB2, DBH, DRD4, TAS2R38, ALDH2, OPRM1, HTR3A, GAD1, NRXN1, GRIN3A, CHRM5, DDC, MPDZ, CHRNB4, CYP2A6, CHRNA6, COMT, MC1R, CHRNA3, APBB1, HTR5A, HP1BP3, GRIN2B, DRD2
Column: 41386_2020_Article_795.nxml--Human_gene
Caption: in model organisms are also now also being found in human GWAS studies (Table **1**)  Genes identified in both human GWAS and model organism genetic studiesMPDZMC1ROPRM1GAD1CHRM5GABRB2ALDH2ALDH1FAM53bPPP1R1BCSNK1eCOMTDBHDRD1DRD4DDCHTR3AHTR5AARRB2GRIN3ANRXN1HP1BP3DAT1GRIN2BCHRNA3CHRNB4CHRNA6CHRM1CHRM2CYP2A6CYP2B6NTRK2SHC3DNM1TAS2R38APBB1NRG3DRD2

Paper: PMC7688940
